Paper: PMC13807099
Gene lists read by software from the paper's tables and supplementary files (Rummagene). Names were converted to human gene symbols, whatever the organism studied; row order is not kept.

Column: v1.xml-Table_2-Protein_Gene
Genes (6): ATP5PO, COX5A, GLUD1, MDH2, VDAC1, VDAC2

Column: v1.xml-Table_3-Protein_Gene
Genes (17): ATP5F1A, ATP5F1C, ATP5ME, ATP5PO, DLAT, GLUD1, HSD17B10, MDH2, PDHA1, PDHB, PRDX5, RALA, SFXN3, TFB1M, UBA1, VDAC1, VDAC2
